Paper: PMC9800576
Source: Rummagene, which extracts columns of genes from supplementary tables. Genes are given as human symbols even where the study used another organism, and not in the table's order.

Column: 41537_2022_326_MOESM1_ESM.doc-2-Target
Caption: verified by Sanger sequencing. gRNA and sequencing primers used are listed in Supplementary Table **S1**  Supplemental Figures and Tables
Genes (12): ACTB, FOXG1, HK1, HK2, LDHA, LDHB, NANOG, PKM, POU3F2, POU5F1, SETD1A, SOX1
